Source: Rummagene, which extracts columns of genes from supplementary tables. Genes are given as human symbols even where the study used another organism, and not in the table's order.

Genes (19): ADAM11, C1QL1, C8orf74, CLDN23, DCAKD, FAM167A, FMNL1, GATA4, GFAP, GSG1L, HEXIM2, IL27, KANSL1, KIF18B, MSRA, SOX7, TRMT9B, WNT3, XKR6
Column: 42003_2022_3380_MOESM8_ESM.xlsx-Table_S5-Unnamed_6
Caption: for the interactions of the 3 inversions with 64 exposures (7 during pregnancy and **5**)  Supplementary Data 5

Genes (11): APOBR, ATP2A1, BLK, GATA4, HEXIM1, KANSL1, MAPT, MSRA, NSF, SBK1, XKR6
Column: 42003_2022_3380_MOESM6_ESM.xlsx-Table_S3-Unnamed_4
Caption: also seen prenatally and in another tissue. Using methylation data of heart DNA from **3**  Supplementary Data 3

Genes (15): ADAM11, C1QL1, CLDN23, DCAKD, FMNL1, GATA4, GFAP, GSG1L, HEXIM2, KANSL1, KIF18B, SOX7, TRMT9B, WNT3, XKR6
Column: 42003_2022_Article_3380.nxml--Gene_symbol
Caption: interactions of the 3 inversions with 64 exposures (7 during pregnancy and 57 at 6–**1**)  Significant associations between CpG methylation levels and inversion-exposure interactionsHEXIM2TDHCLDN23GATA4XKR6TRMT9BGFAPKANSL1WNT3C1QL1FMNL1GSG1LLOC157627SOX7MAPT; LOC100128977LOC100133991; SPATA32KIF18BADAM11DCAKD

Genes (37): ACBD4, ARHGAP27, ATP2A1, ATXN2L, BLK, C8orf74, CLDN23, CRHR1, DEFB134, DEFB136, ERI1, FAM167A, FDFT1, GATA4, HEXIM1, IL27, KANSL1, MAPT, MFHAS1, MSRA, MTMR9, NEIL2, NUPR1, PINX1, PPP1R3B, PRAG1, PRSS55, RP1L1, SBK1, SH2B1, SOX7, SPNS1, SULT1A1, TUFM, WNT3, WNT9B, XKR6
Column: 42003_2022_3380_MOESM5_ESM.xlsx-Table_S2-Unnamed_3
Caption: differential methylation of CpG sites within the ±1-Mb regions containing the inversions (Supplementary Data **2**)  Supplementary Data 2

Paper: PMC9098634
